Paper: PMC3981008
Gene lists read by software from the paper's tables and supplementary files (Rummagene). Names were converted to human gene symbols, whatever the organism studied; row order is not kept.

Column: ijo-42-04-1427.pdf-7-Gene_name
Genes (7): MAP3K3, PPFIBP2, GNG7, TUSC2, GALNT10, MAP2K3, TXNIP
